Gene lists read by software from the paper's tables and supplementary files (Rummagene). Names were converted to human gene symbols, whatever the organism studied; row order is not kept.

Genes (15): TNF STAT1 SELL STAT5A CXCL13 IFNG FGFBP2 BHLHE40 FCGR3A LAYN TGFB1 CD4 CCR8 CXCR3 STAT4
Column: fgene-13-945151.nxml--Description
Caption: Th1, Th1-like, Th2, Treg, effector T cells, naïve T cells, and exhausted T cells (**Table 2**)  Correlation analysis between LMO3 and gene markers of different types of T cells in TIMERCorTh1STAT4STAT1TNFIFNGTh1-likeCXCR3BHLHE40CD4Th2STAT5ATregCCR8TGFB1Effector T cellsFGFBP2FCGR3ANaïve T cellsSELLExhausted T cellsCXCL13LAYN

Paper: PMC9527341
